Gene lists read by software from the paper's tables and supplementary files (Rummagene). Names were converted to human gene symbols, whatever the organism studied; row order is not kept.

Genes (508): A2M, AAK1, AARS1, ACKR1, ACP1, ACTB, ADH1B, ADIRF, AGER, AGR2, AGR3, AHSA1, AIMP1, AKAP5, ALOX5AP, ANKRD28, ANKRD9, ANXA5, ANXA6, APOBEC3C, APOE, ARF6, ARL4A, ARMCX3, ARMH1, ARPP19, ARRDC2, ARRDC3, ATF3, ATF4, ATP5ME, ATXN7, AZIN1, BATF, BEST1, BPIFB1, BTG3, BTN3A2, BZW1, C1QA, C1QB, C5orf24, C6orf62, CA2, CACYBP, CANX, CAPG, CAPS, CAPZA2, CASP8, CAV1, CAV2, CAVIN1, CAVIN2, CCL2, CCL20, CCL21, CCL3, CCL5, CCNG1, CCR7, CCT8, CD163, CD164, CD27, CD3D, CD3E, CD3G, CD52, CD55, CD69, CD74, CD82, CD8A, CDC42SE2, CDK17, CEBPB, CEBPD, CEBPG, CETN2, CFAP144, CFAP276, CFL2, CH25H, CHP1, CIMIP1, CLDN5, CLDND1, CLEC2B, CLEC2D, CLU, CMPK1, CMSS1, CNN3, CNOT7, CORO1A, COX7B, CPA5, CRIP1, CRY1, CSDE1, CSNK1E, CST3, CTNNAL1, CTSA, CTSC, CTSL, CXCL2, CXCL3, CXCL8, CXCR3, CXCR5, CYP1B1, CYSTM1, DCK, DCN, DCXR, DDX39B, DDX3Y, DENND2D, DEPP1, DNAJB11, DPH3, DRAP1, DUSP10, DUSP2, DYNLT3, EEIG1, EGFL7, EIF1AY, EIF1B, EIF5A, ELOC, ELOVL5, EMB, EMP1, ENTPD1, EPAS1, EPHX2, EPM2AIP1, ERAP2, F2R, FABP4, FABP5, FAM107A, FAM3C, FAM89B, FBP1, FBXO32, FCER1G, FCGR3A, FCN3, FGFBP2, FGFR1OP2, FKBP11, FKBP4, FLT3LG, FOSB, FTL, FXYD3, FYB1, GABPB1, GAS2L1, GCA, GCHFR, GDI2, GLDN, GLO1, GLRX, GLUD1, GLUL, GNA13, GNG11, GOLGA7, GPBP1, GPR137B, GPR171, GPR65, GPX3, GSTA1, GSTA2, GSTK1, GZMB, GZMK, H1-2, H4C3, HAUS2, HAVCR2, HBA1, HBA2, HBB, HECTD1, HLA-DRB1, HMGB2, HNRNPA3, HNRNPDL, HNRNPR, HPGD, HSP90AA1, HSP90AB1, HSPA1A, HSPA1B, HSPA5, HSPA6, HSPD1, HSPE1, ICA1, ICAM3, IDS, IER3, IFI16, IFI27, IFIT5, IFITM1, IFITM2, IFITM3, IFNGR1, IFT20, IKZF3, IL10, IL18R1, IL1B, IL21R, IL27RA, IL2RG, IL32, IL33R, IL6, INPP4B, IQGAP2, JUN, JUNB, JUND, KAT2B, KDM6B, KIF20B, KLF9, KLRB1, KLRC1, KLRC2, KLRD1, KRR1, LAIR2, LAT, LCORL, LDLRAD4, LDLRAP1, LEF1, LGALS3, LMNA, LMNB1, LPAR6, LRATD2, LSM14A, LSP1, LTB, LUM, LYPLA1, LYST, MAL, MANF, MAP3K13, MAP3K8, MBNL1, MCUB, MDM2, MGAT4A, MGP, MIDN, MMD, MOB1A, MORN5, MOSPD3, MPZL3, MRC1, MRPL41, MS4A8, MSR1, MT-ATP6, MT-CO2, MT-ND2, MT-ND4, MT1A, MT1E, MT1G, MT1M, MT1X, MT2A, MTHFD2, MYADM, MYL9, NAA50, NABP1, NACA2, NAF1, NAMPT, NARS1, NCOR2, NDUFA12, NDUFA3, NEK7, NELL2, NHSL2, NIBAN1, NMT1, NNMT, NOP10, NR4A1, NR4A2, NR4A3, NSMCE1, NT5C3A, NUCB2, NUS1, ORMDL1, OSTF1, PABPC3, PACSIN2, PANK3, PAPOLA, PARP8, PASK, PCGF5, PCNP, PDCD10, PDLIM1, PET100, PFDN2, PHF11, PHLDA1, PHLDA2, PITHD1, PLAAT4, PLAC8, PLEKHF2, PLIN2, PLK3, PLSCR1, POC1B, PPM1B, PPP1CB, PPP1R14A, PPP1R3B, PPP2R5A, PPP2R5C, PPP3CA, PRDM1, PRELID3B, PRF1, PRKAR1A, PRMT9, PRNP, PRXL2C, PSMB10, PTGER2, PTGES3, PTPN22, PTS, QKI, RAB11A, RAB13, RAB5A, RABGGTB, RALGAPA1, RARRES2, RBM17, RESF1, REXO2, RGCC, RGL4, RGS14, RHOB, RIC3, RNF139, RNF167, RNF181, RORA, RPL22L1, RPL36, RPL36A, RPS10, RPS19BP1, RPS26, RPS29, RPS4Y1, RSL24D1, RSPH1, RWDD1, S100A9, S1PR4, SAMD9, SAP30, SAR1A, SAR1B, SCGB1A1, SCGB3A1, SCML4, SEC11A, SELL, SERPINE1, SESN3, SF3B6, SFTA2, SFTPA1, SFTPA2, SFTPC, SH2D1A, SIRAL2, SIRPG, SLA2, SLC25A24, SLC3A2, SLPI, SMAD7, SMC4, SMIM12, SNX9, SOD2, SPARCL1, SPCS3, SPINK2, SPMIP6, SPON2, SRP19, SSR3, STK17B, STMN1, STOM, SULF2, SUMO1, SUMO2, SUPV3L1, SURF1, SURF4, SUSD3, SYTL2, SYTL3, TAF1D, TAF9, TAGLN, TARS1, TBC1D10C, TCEA1, TCEAL9, TCF21, TENT2, TEX264, TFF3, TGFBR3, THBD, THEM4, TIAL1, TIFA, TIMP3, TIPARP, TM4SF1, TMC6, TMED5, TMED7, TMEM100, TMEM123, TMEM154, TMEM167A, TMEM190, TMEM33, TMEM70, TMX1, TNRC6C, TOB1, TOMM20, TPM1, TPM2, TPPP3, TRABD2A, TRAF3IP3, TRAM1, TRAPPC1, TSC22D1, TSHZ2, TSPAN1, TSTD1, TXN, TXNIP, TXNRD1, TYROBP, UBE2K, UBE2Q2, UBE2S, UCP2, UFM1, UGP2, UQCRB, VPS26A, WDR74, WFDC2, WIPF1, WTAP, XBP1, XCL2, XPO1, YARS1, YPEL5, YWHAH, ZBTB16, ZEB2, ZNF276, ZNF331, ZSCAN18
Column: 12931_2021_1675_MOESM2_ESM.xlsx-cluster2_Cytotoxic_Tcells-X
Caption: applying the filter of log fold change >|0.4| and FDR = 0.05 (Additional file **2**)  Additional file 2: Table S2. DE genes per cell type, log FC|0.4| and FDR

Genes (402): A2M, AAK1, ABCG1, ABHD14B, ABHD17A, ACP6, ACTB, ACTN4, ADH1B, ADIRF, AHNAK, AK5, AKR1C3, ALKBH7, ALOX5AP, ANKRD11, ANKRD28, ANKRD9, ANXA5, APBA2, APBB1IP, APRT, AREG, ARHGAP5, ARL4C, ARRDC3, ASCL2, ATG101, ATP1B3, ATP5F1E, ATP5ME, ATXN7, AVPI1, BANF1, BCL7C, BEX2, BEX4, BLOC1S1, BTN3A2, BZW1, C12orf75, C1QB, C1orf162, CAPNS1, CAV1, CCL2, CCL3, CCL4, CCL4L2, CCL5, CD164, CD2, CD44, CD52, CD55, CD59, CD6, CD69, CD99, CDK11A, CDKN2C, CEBPB, CEBPD, CFL1, CH25H, CHMP4B, CHP1, CLDN5, CLEC2B, CLIC3, CNN3, CPQ, CRIP1, CSF3, CSK, CTDNEP1, CTDP1, CTDSP1, CTSL, CTSW, CXCL2, CXCL3, CXCL8, CYP1B1, DAPK2, DCN, DDAH2, DDX21, DDX3Y, DGCR6L, DNAJB9, DOCK5, DRAP1, DUSP1, DUSP5, ECHDC2, EFHD2, EIF1AY, EIF4A2, EIF4G2, EIF5A, ELOB, ELP5, EMP1, EMP2, ENC1, EPAS1, EPM2AIP1, ERICH1, EVA1C, EVI2A, EXOC3, FAAP20, FABP4, FABP5, FAM174C, FAM89B, FBLN1, FBLN2, FCER1G, FCGR2B, FCN3, FCRL6, FGFBP2, FGFR1, FGR, FHL1, FIS1, FKBP11, FKBP8, FLNA, FMNL1, FOS, FTH1, FTL, GCHFR, GGA1, GNAI2, GNAS, GNG11, GNLY, GPAA1, GPBP1, GPX3, GRAMD2B, GSN, GUCY1B1, GZMH, H1-4, H2AZ2, H4C3, HAVCR2, HBA1, HBA2, HBB, HCST, HDDC2, HECTD1, HELZ, HIF1A, HLA-A, HLA-C, HLA-DPA1, HLA-DPB1, HLA-DQA1, HLA-DQA2, HLA-DRB1, HLA-DRB5, HLA-F, HMGB2, HMGN1, HMGN2, HNRNPK, HNRNPL, HOPX, HSPA1B, HSPA5, ICAM2, IDH2, IDS, IER3, IFI16, IFI27L2, IFI44, IFI44L, IFITM3, IFNGR1, IL18R1, IL18RAP, IL1B, IL32, IL7R, IRS2, ISG20L2, ITGAL, ITGB1BP1, JAKMIP1, JMJD6, JUND, KCNK6, KIF13B, KIR2DL1, KIR2DL4, KIR3DL2, KLF9, KLRB1, KLRC1, KLRC2, KLRD1, KRTCAP2, LAG3, LAMTOR2, LAYN, LILRB1, LLGL2, LMNA, LMNB1, LMO7, LRRN1, LSP1, LUM, MAP3K8, MAZ, MCTP2, MED15, MGAT4A, MGP, MIDN, MMD, MMP23B, MOB3A, MT-ND3, MT1A, MT1M, MT1X, MT2A, MTFP1, MTLN, MTMR6, MXRA7, MYL9, NAA38, NDUFA13, NDUFA3, NDUFB1, NDUFS3, NEIL1, NFKBIA, NKG7, NMT1, NPRL3, NR4A3, NSMCE3, NUCB1, NXT1, OST4, OXNAD1, PAXX, PDE7A, PET100, PFKFB3, PFN1, PFN2, PIK3IP1, PIK3R1, PIM1, PLAC8, PLEKHF1, PMAIP1, PNRC1, POLR2L, PPDPF, PPM1B, PPP1CB, PPP1R18, PRDX6, PRKAR1A, PRMT2, PRMT9, PRSS57, PSMB10, PSMD9, PTGDS, PTGER2, PTMS, PTPN7, PYCARD, PYHIN1, RAB11FIP5, RAB1B, RAB5C, RALGDS, RAMP1, RASGRP2, RBM38, RBM7, REEP4, RGS9, RNASE1, RNF130, RNF139, RNF167, RNF213, RNPEPL1, ROMO1, RPL17, RPL36, RPL36A, RPL37, RPL37A, RPL38, RPL41, RPS10, RPS21, RPS27, RPS28, RPS29, RPS3, RPS4Y1, RRBP1, RSBN1L, S100A4, SAMD9L, SARAF, SATB1, SCGB1A1, SCGB3A1, SCRN1, SDCBP, SELL, SERPINE1, SFTPA1, SFTPA2, SFTPC, SH3BGRL3, SIAH2, SLC15A4, SMAD7, SMIM10L1, SNX9, SOD2, SOX4, SPARCL1, SPART, SPATC1L, SPN, SPRY1, SRGN, SRSF5, SSBP4, STING1, STMN1, STUB1, SYPL1, SYTL3, TAGAP, TBC1D10C, TCAIM, TCEAL4, TCEAL9, TFPI, TGFB1, TLE1, TLE5, TM4SF1, TMA7, TMEM123, TMEM259, TMEM273, TMIGD2, TMSB10, TNFRSF18, TNFRSF4, TNFSF12, TOMM7, TSPAN32, TSPO, TTC16, TUBA4A, TXK, TXNIP, TYROBP, UBE2E2, UBE2S, UBL5, UCP2, UNC119, UQCR11, VIPR2, WAS, WNK1, XBP1, XCL2, YPEL3, YPEL5, ZBTB16, ZBTB7A, ZC3H7A, ZFY, ZNF276, ZNF618, ZNF90
Column: 12931_2021_1675_MOESM2_ESM.xlsx-cluster3Nks-X
Caption: applying the filter of log fold change >|0.4| and FDR = 0.05 (Additional file **2**)  Additional file 2: Table S2. DE genes per cell type, log FC|0.4| and FDR

Genes (228): ABI3BP, ADAMTS4, ADAMTS9, ADH5, ALOX15, APLNR, APOD, ARHGDIB, ARID5B, ARRDC2, ARRDC3, ASS1, ATF3, ATF6B, ATP5IF1, ATP8B2, BAG3, BAIAP2, BAZ1A, BCAM, BIRC3, BST2, C1QB, C1orf54, CAVIN2, CCDC3, CCL2, CCL5, CCN2, CCND1, CCZ1B, CD320, CD3D, CD74, CDC42EP3, CDKN1A, CDKN1C, CDO1, CETN2, CHIC2, CIMAP3, CLEC14A, CLEC2B, CLEC3B, CLIC3, CLU, CMBL, CMKLR1, CPE, CPNE2, CRYAB, CSF3, CSRP2, CTNNAL1, CXCL1, CXCL12, CXCL8, DEPP1, DNAJA1, DYNLRB2, ECH1, EDN1, EFEMP2, EID1, ELF3, ELN, EMP1, ENC1, ENG, ENPP2, EPHX1, ERICH3, ERRFI1, FBLN2, FGFBP2, FN1, FNIP2, FOS, FOSB, FTL, G6PC3, GAS6, GBP4, GDF7, GIMAP7, GJA5, GNLY, GSTA1, GSTA2, GUK1, H4C3, HBA1, HBA2, HBB, HEG1, HINT2, HLA-DPB1, HLA-DRB1, HLA-DRB5, HOATZ, HSP90AA1, HSP90AB1, HSPA1A, HSPA1B, HSPE1, HSPH1, HYAL2, ICAM1, ID1, ID3, IDO1, IER3, IFITM1, IGFBP5, IGFBP7, IL33, IL6, JUN, KLF2, KRTCAP2, LIFR, LIMS2, LRMDA, LTBP4, MAFF, MASP1, MATN2, MDK, METTL1, MGP, MIER2, MT-ATP6, MT-CO2, MT-ND1, MT-ND2, MT-ND4, MT1A, MT1X, NAMPT, NDUFA3, NFKBIA, NHERF2, NR2F2, OGN, OMG, PALMD, PAXX, PCTP, PDK4, PELI1, PEX11G, PFN2, PGAP3, PHLDA3, PLAC9, PLEKHB1, PLPP1, PLTP, POLR2L, PPAN, PPDPF, PPP1R35, PRCP, PROCR, PSMB10, PTGDS, RAMP2, RAMP3, RAPH1, RGS5, RNASE1, RND1, RNF115, RNF126, RPL36A, RPS16, RPS26, RPS4Y1, RRAS, RSPH1, RTN4, RUNX1T1, SCGB1A1, SCGB3A1, SCRN2, SCT, SELENOW, SELP, SERPINB1, SERPINE1, SFTPC, SGK1, SH2D3C, SLC12A5, SLCO2A1, SLF1, SMAD6, SNAP25, SOD2, SOST, SPARCL1, SPP1, SRRD, ST8SIA6, STX11, SYT15, TACC1, TAPBPL, TBC1D10A, TFF3, TM4SF1, TMEM100, TMEM190, TMEM204, TMEM247, TPPP3, TRAF3IP3, TRIM72, TSC22D1, TSC22D3, TXNIP, UBE2D3, UPP1, UQCRQ, VCL, WDR83OS, ZBTB16, ZNF22
Column: 12931_2021_1675_MOESM2_ESM.xlsx-Cluster4Endothelial-X
Caption: applying the filter of log fold change >|0.4| and FDR = 0.05 (Additional file **2**)  Additional file 2: Table S2. DE genes per cell type, log FC|0.4| and FDR

Genes (202): A2M, ACKR1, ACTN1, ADH1B, ADIRF, AFDN, AGER, ALOX5AP, ANKRD28, ANXA2, ANXA5, APOD, ARHGDIB, ARL4C, ATF4, BATF, BIRC3, C1QA, C1QB, CAV1, CAV2, CCL2, CCL20, CCL21, CCND3, CCR7, CD27, CD3D, CD3E, CD3G, CD63, CEBPD, CH25H, CHMP1B, CLDN5, CLDND1, CLEC2B, CORO1A, COTL1, COX7B, CTNNA1, CTSD, CXCL2, CYSTM1, DCN, EGFL7, EIF3D, EIF3L, EIF5A, FABP4, FABP5, FBLN1, FBP1, FBXO32, FCER1G, FCMR, FCN3, FKBP11, FKBP5, FNBP1, FOSB, FTL, FYB1, GLO1, GNA15, GOLGA8B, GPR171, GPR183, GPR65, GPSM3, GPX1, GPX3, H4C3, HAPLN3, HBB, HECTD1, HLA-F, HOPX, HPGD, HSP90AA1, HSP90AB1, HSPA1A, HSPA1B, HSPA6, HSPE1, IER3, IFI27, IFITM3, IFNGR1, IL1B, IL22, IL6, INPP4B, JUNB, KDSR, KLF3, KLRB1, LAT, LDHB, LDLRAP1, LEF1, LGALS1, LGALS3, LIMD2, LTB, LUM, MAP1LC3B, MAPK6, MCUB, METTL15, MGP, MPHOSPH8, MT-ATP6, MT-ND1, MT-ND2, MT-ND3, MT-ND4, MT1A, MT1E, MT1M, MT1X, MT2A, MYBL1, MYL9, NAMPT, NCOR2, NDFIP1, NDUFA6, NFKBIA, NNMT, NOSIP, NR4A2, NSMCE3, OSBPL3, PDE3B, PIK3IP1, PLAAT4, PLK3, POLR3GL, POP7, PPIB, PPP1R14A, PRDM1, PRNP, PRPF38B, PTGER4, PTMS, PYCR2, RARRES2, RELB, RGCC, RHOA, RNF11, RPL22L1, RPS26, RPS4Y1, RSRP1, RUNX3, S100A10, S100A11, S100A6, S100A9, SAMHD1, SAT1, SCGB1A1, SCGB3A1, SDF2L1, SEC61B, SEC61G, SELL, SERPING1, SF1, SFTA2, SFTPC, SLC39A6, SOD2, SOX4, SPARCL1, STOM, SYNM, TAGLN, TANK, TCF21, TIFA, TIMP1, TIMP3, TNFRSF12A, TNFRSF18, TNFRSF4, TPM2, TPT1, TUBA1C, TUBG1, TXN, TYROBP, UCP2, VPS37B, WDR74, XBP1, YPEL5, ZBTB16, ZNF331
Column: 12931_2021_1675_MOESM2_ESM.xlsx-cluster5_Tcells-X
Caption: applying the filter of log fold change >|0.4| and FDR = 0.05 (Additional file **2**)  Additional file 2: Table S2. DE genes per cell type, log FC|0.4| and FDR

Genes (143): A2M, ABCB9, ACTB, ADIRF, ADM2, AGER, ANKRD28, AQP3, ARHGAP24, ARPC1B, ATF4, B9D1, BIK, BIRC3, C1QA, C1QB, C1QC, C1R, CADM1, CAV1, CAVIN2, CCL2, CCL20, CCR7, CD38, CD74, CDC42, CERCAM, CHP1, CHPF, CISH, CLEC2B, CLIC4, CORO1A, CRELD2, CSRP2, CST3, CTNNAL1, CTSD, CXCL2, DCN, DNAAF1, EIF1AY, FABP4, FBXO32, FCN3, FCRLA, FKBP11, FN1, FNDC3B, FTL, GATD3, GLRX, GNG11, GPX3, H2BC11, HAUS2, HBB, HLA-A, HLA-DQA2, HLA-DRB1, HMGN1, HSP90AA1, HSPA1A, HSPA6, HSPB1, ICAM2, IFI6, IFITM3, IGF1, JCHAIN, JSRP1, JUNB, KLF6, LDLR, LGALS3, LGALSL, LSP1, LTB, LYZ, MAN1A1, MANF, MDM2, MERTK, MGP, MT-CO1, MT1A, MT1E, MT1G, MT1M, MT1X, MT2A, MTHFD2, MZB1, NCR3, NNMT, PHLDA1, PLOD1, PLPP5, PLXDC2, PRDX4, PTMS, PYCR1, RAB13, RARRES2, RILPL2, RNASET2, RND3, RPS14, RPS26, RPS4Y1, S100A11, S100A6, S100A9, SCGB1A1, SCGB3A1, SDC1, SDF2L1, SERPING1, SF1, SFTPA2, SFTPC, SIDT1, SLC38A5, SLC39A8, SMIM14, SPAG4, SPARC, SPARCL1, SPTBN1, SRPRB, TCEAL9, THEMIS2, TIMP1, TM4SF1, TNFRSF17, TNFRSF18, TNFRSF4, TRIB1, VPREB3, WDR74, XBP1, ZFP36L2
Column: 12931_2021_1675_MOESM2_ESM.xlsx-cluster6Bcells-X
Caption: applying the filter of log fold change >|0.4| and FDR = 0.05 (Additional file **2**)  Additional file 2: Table S2. DE genes per cell type, log FC|0.4| and FDR

Genes (534): A2M, ABCA13, ABCA5, ABHD12B, ABHD17A, ABHD2, ACKR1, ACOT11, ADGRF5, ADSS1, AGBL2, AGR2, AHNAK2, AK1, AK7, AK8, AKR1A1, AKR1C1, AKR1C3, ALDH16A1, ALDH1L1, ALOX15, ALOX5AP, ANKRA2, ANKRD66, ANXA13, ANXA5, AP1S1, AP3M2, AP4M1, APOBEC4, APOD, APOE, APOL1, APOL6, AREG, ARHGAP18, ARHGEF37, ASAH1, ATF7IP2, ATOX1, ATP2C2, ATP5ME, ATP8B1, ATP9A, AUTS2, AZIN1, BACE2, BASP1, BCAS1, BEST1, BEST4, BMERB1, BRI3BP, BTC, BTG3, C11orf96, C19orf33, C1QA, C1QB, C1QTNF4, C20orf96, C2orf76, C6, C6orf141, C7orf57, C8orf33, C8orf76, CACNG6, CALML4, CAMK1D, CAV1, CAVIN2, CCDC125, CCDC170, CCDC191, CCDC33, CCDC80, CCDC81, CCL15, CCL2, CCL20, CCL21, CCL28, CCN2, CCT7, CCZ1B, CD24, CD3D, CD46, CD55, CDC14A, CDH26, CDKN1A, CEBPB, CERS6, CES1, CES4A, CETN3, CFAP184, CFAP206, CFAP53, CFAP61, CH25H, CHD1L, CHL1, CITED4, CLDN5, CLDN8, CLINT1, CLNS1A, CMAS, CMTM6, CNFN, CNOT1, CNTD1, COG7, CPM, CRACDL, CRIP1, CRISP2, CSF3, CTDNEP1, CTSD, CTXN1, CXCL17, CXCR4, DCN, DDX1, DDX18, DDX3Y, DEGS2, DHRS7B, DHRS9, DLC1, DNAAF11, DNAAF8, DNAH5, DNAJC12, DRC4, DSP, DUOX1, DUOXA1, DYDC2, DYNLT4, ECRG4, EFHD2, EFNA5, EGR1, EIF1, EIF1AY, EIF1B, EIF5B, EIPR1, ELOB, ENKUR, ENO1, ENPP2, EPCAM, EPPIN, ERCC1, ERCC3, ERICH3, ERLN, ERRFI1, EYA4, FABP4, FABP5, FABP6, FAM3D, FARP1, FBXO15, FCF1, FGA, FGFBP1, FLACC1, FLYWCH2, FMO5, FOCAD, FOLR1, FOXA1, FREM2, FTL, G0S2, GABARAP, GABRB3, GALNT1, GBP1, GBP4, GBP6, GFM2, GJA1, GLIPR2, GMDS, GMNN, GNLY, GPC3, GRAMD2B, GRM7, GSN, GSTA1, GSTA2, GSTA3, GTF2IRD2, H4C3, HBA2, HBB, HCAR2, HEBP2, HES4, HES6, HLA-A, HLA-B, HLA-C, HLA-DMA, HLA-DRB1, HLA-F, HNMT, HOOK1, HOPX, HPF1, HS3ST6, HSD17B13, HSPA1A, HSPA1B, ICAM1, IER3, IFI35, IFITM2, IFNGR1, IFT172, IFT38, IFT54, IFT70A, IGF2, IGFBP2, IGSF10, IL1B, IL33, INO80B, IPO11, IRF2, IRX3, ITGB4, IVD, KCNE3, KCNJ16, KCTD1, KDM3B, KIAA2013, KIF3B, KLHL6, KRT23, LAMB3, LARP6, LDHA, LDLR, LDLRAD1, LGALS1, LGSN, LIAT1, LIPE, LKAAEAR1, LPCAT1, LRP2, LRRC26, LRRC61, LRRCC1, LRRIQ3, LYPD6B, MAFF, MAGED2, MB, MCEMP1, ME3, MEA1, MED24, METTL27, MGLL, MGP, MGST1, MLLT1, MOSPD3, MRFAP1, MRLN, MRPL53, MRPL58, MRPS33, MRPS35, MT-ATP6, MT1M, MT2A, MTHFS, MTMR9, MTSS1, MTX2, MUC16, MUC4, MYLK, NAA38, NAMPT, NBEA, NBL1, NCALD, NCOA7, NCOR2, NDRG2, NDUFA11, NDUFA13, NDUFA3, NDUFA7, NDUFS2, NEDD4L, NFIX, NFKBIA, NHERF1, NKG7, NLRP1, NQO2, NRG1, NUB1, NUCB2, NUDT14, NUDT2, NWD1, OMA1, OMG, PANK2, PARVA, PAX9, PCDH17, PCDH7, PCYT1A, PDLIM3, PDLIM4, PEBP4, PEG10, PET100, PEX16, PHGDH, PHYH, PIGR, PILRB, PITX1, PKN1, PKP2, PLAAT2, PLCB1, PLEKHG7, PLEKHS1, PLIN2, PLPPR3, PLS3, PLTP, PNLDC1, PNPLA4, PNPLA8, PPDPF, PPIA, PPIC, PPP1R16B, PPP1R36, PPP6R1, PRKDC, PROM1, PRR15, PRRT3, PRUNE2, PSCA, PSMA2, PSMB10, PSMB8, PSMB9, PSMC3, PSMD2, PSMD9, PSME2, PTN, PTP4A1, PTPMT1, PXMP2, PYCARD, RAMP1, RASD1, RB1, RBM42, RBM43, RGCC, RHBDL2, RHOB, RNF135, RNF167, RNPEP, ROMO1, RPL17, RPL22L1, RPL36, RPL36A, RPL41, RPRD2, RPRML, RPS10, RPS4Y1, RSBN1L, RSPH10B2, RSPH14, RYR3, S100A10, SAA1, SAA2, SAMD15, SAMHD1, SCGB3A2, SDC2, SECISBP2L, SEMA3A, SERPINB10, SERPINB2, SERPINB3, SERTAD1, SF3B2, SFTA2, SFTPA1, SFTPB, SGCE, SGMS2, SHB, SKAP2, SLC16A9, SLC22A16, SLC2A10, SLC38A2, SLC40A1, SLC4A8, SLCO3A1, SLIT1, SLITRK6, SMARCA1, SMIM22, SMS, SMUG1, SNRNP25, SOCS2, SOD2, SORD, SOX4, SPATA32, SPINK1, SPTLC2, SRD5A2, SRD5A3, SRGAP2C, ST14, ST3GAL6, ST6GAL1, STAP2, STAT1, STIM2, STUB1, STX8, SUDS3, SULT1A1, SURF1, SURF2, SYAP1, SYDE2, SYT8, SYTL2, TCF4, TEKT4, TFEB, TFF3, TFPI, TFPT, TGFB2, THOC3, THRAP3, TIMM8B, TLE1, TM4SF1, TM7SF2, TMEM128, TMEM154, TMEM232, TMEM40, TMSB4X, TNFRSF12A, TNFRSF21, TNFSF10, TNNI2, TNNT3, TOX3, TP53AIP1, TPR, TPT1, TRADD, TRAK1, TRAPPC12, TREM1, TRIB1, TRMT10A, TRMT6, TSFM, TSHZ2, TSKU, TSPAN19, TSPAN31, TSPAN4, TTC9, TUBA1A, TUBB4B, TXLNB, TXN2, UACA, UBC, UCP2, UQCR11, USP9Y, VAC14, VPS35, VPS37B, VPS4B, VRK1, WDR24, WDR38, WDR45B, WIF1, ZC2HC1A, ZC3H8, ZCCHC10, ZKSCAN1, ZNF428, ZNF688, ZNF90
Column: 12931_2021_1675_MOESM2_ESM.xlsx-cluster7ciliated-X
Caption: applying the filter of log fold change >|0.4| and FDR = 0.05 (Additional file **2**)  Additional file 2: Table S2. DE genes per cell type, log FC|0.4| and FDR

Genes (469): ABHD2, ACAT2, ACSL1, ACSL3, ADGRF5, ADRB2, AFF4, AGO2, AGR3, AHR, AIDA, AK6, ALCAM, AMD1, ANXA1, ANXA11, ANXA2, ANXA5, AQP3, ARF4, ARF6, ARID5B, ARL4A, ARL5B, ARL8B, ARPC5L, ARPP19, ATF4, ATG101, ATP1B3, ATP2B4, ATP6V0A1, ATXN1, B2M, BCL9L, BIRC3, BNIP3, BTG3, BZW1, C11orf96, C16orf89, C1GALT1, C1orf198, CADPS2, CALM2, CAMK1D, CAMTA1, CAPN2, CAST, CAVIN1, CAVIN3, CBX3, CCDC85B, CCL2, CCL20, CCNG2, CCT4, CCT6A, CCT8, CD44, CD55, CD63, CD74, CDC50A, CDCA7, CDV3, CEBPA, CELF1, CES1, CFAP144, CFLAR, CHCHD7, CHD2, CHMP2B, CHP1, CKAP4, CLDN1, CLDN4, CLIC1, CLIC4, CLPX, CLU, CMTM8, CNKSR3, CNN3, COPA, COPS2, COX7B, CRB3, CRK, CSDE1, CSNK1A1, CST3, CTSH, CXADR, CXCL1, CXCL2, CXCL8, CXCR4, CYCS, CYP1B1, CYTH1, DCAF12, DDX21, DEGS1, DGKD, DNAJB9, DNAJC3, DSTN, ECHDC1, EEF1B2, EFNB2, EGLN2, EHD1, EIF3A, EIF3D, EIF3I, EIF3M, EIF4B, EIF4E, EIF4EBP1, EIF4G2, EIF4H, EIF5A, ELOC, ELOVL5, EMP1, EPAS1, EPHX1, EPS8, ERRFI1, ETF1, EVA1A, EWSR1, EZR, F3, FABP4, FABP5, FADS1, FAM107B, FEM1C, FGG, FNDC3B, FOSL1, G3BP1, GALNT3, GAPDH, GCLM, GDI2, GFPT1, GJA1, GJB1, GKN2, GLRX3, GLS, GOLGA4, GPBP1, GPRC5A, GSTA1, H1-10, H2AZ1, HBA2, HBB, HDGF, HDLBP, HERPUD1, HIF1A, HK1, HLA-DPA1, HLA-DRA, HLA-DRB1, HLA-DRB5, HMGA1, HMGCR, HNRNPA1, HNRNPA1L2, HNRNPA2B1, HNRNPA3, HNRNPD, HNRNPF, HNRNPH3, HOPX, HSPH1, IER3, IFITM2, IFRD2, IL1R1, IL6R, IL6ST, IMP3, INSIG1, ISOC1, ITGB1, KDELR2, KIF5B, KLF5, KLF6, KPNA4, KPNB1, KRAS, KRT18, KRT19, KRT7, KRT8, LDHA, LDLR, LGALS1, LGALS3, LMO4, LMO7, LNX2, LPIN1, LPP, LRRC59, LRRFIP1, LURAP1L, LYN, LYPLA1, MAFF, MAFG, MAFK, MAOA, MAP2K3, MCL1, MCRIP2, MDH2, MED13, MGST1, MICA, MIDN, MLF1, MLF2, MMP7, MOB1A, MPRIP, MRPL14, MRPS15, MRPS6, MS4A8, MSMO1, MT1E, MT2A, MTCH1, MTHFD2, MVD, MYC, NAA50, NABP1, NAMPT, NAPSA, NCKAP1, NCOA7, NDUFA6, NDUFB10, NDUFS5, NDUFV2, NECTIN2, NFATC3, NFKBIA, NFKBIZ, NHSL2, NIBAN2, NNMT, NPM1, NUDT4, NUS1, OCLN, ODC1, PARD6B, PAWR, PCBP1, PCGF5, PCMT1, PCNP, PDIA4, PDLIM2, PEA15, PEDS1, PEG10, PELI1, PERP, PFDN2, PHLDA2, PIM3, PLAUR, PLIN2, PLP2, PLS3, PNN, PNP, PNPLA8, PNRC1, PNRC2, POLR1D, POLR2H, PPA1, PPDPF, PPP1CB, PPP1CC, PPP1R15A, PPP1R15B, PPP2CA, PPP2CB, PPP3CA, PRELID3B, PRKAR1A, PRKRA, PRNP, PSMA4, PSMB2, PTBP3, PTP4A1, PTP4A2, PTPN1, PTPN12, QKI, RAB10, RAB11A, RAB31, RAB32, RAB38, RAB7A, RABGGTB, RAC1, RAD23B, RAN, RAP1A, RASEF, RB1CC1, RBM47, RBM8A, RBMS1, RHEB, RNASE1, RNF11, ROCK2, RPL13A, RPL22L1, RPL26, RPL39, RPS11, RPS17, RPS26, RPS5, RPS6KA2, RPS6KA3, RPS8, RPSA, RSL24D1, RTN3, RTN4, RUNX1, RYBP, S100A10, S100A6, SAR1A, SBDS, SCD, SCGB1A1, SCGB3A1, SDC4, SDCBP, SEC11A, SEC61A1, SEC61G, SEC63, SERP1, SERPINB1, SF3B6, SFTPC, SGMS1, SGMS2, SLC25A36, SLC25A37, SLC38A1, SLC38A2, SLC39A8, SLC6A14, SLC6A6, SLC7A1, SLK, SMAP1, SMCO4, SMS, SNRPF, SOCS3, SOD2, SPCS2, SPINT1, SPMIP6, SPRY2, SPTBN1, SPTSSA, SQLE, SQOR, SRM, SRP19, SRPK1, SSR1, SSR3, STAM, STK17A, STOM, STRAP, STX3, SVIL, TACC2, TACSTD2, TAF1D, TAGLN2, TANK, TARS1, TC2N, TCP1, TEAD1, TES, TFG, TGFBR2, TKT, TM4SF1, TM9SF3, TMED5, TMEM165, TMEM245, TNFAIP3, TNFRSF12A, TOMM20, TOP1, TOR1AIP2, TPD52, TPT1, TRABD, TRAF4, TRIP10, TSPAN13, TUBA1C, TUBB, TWF1, TXN, TXNDC17, TXNRD1, UAP1, UBA52, UBE2B, UBE2D1, UBE2E1, UBE3A, UBQLN1, UBTD1, UFM1, UGCG, USP12, VDAC1, VIM, VMP1, VPS37B, WTAP, WWTR1, YAP1, YBX1, YOD1, YWHAG, YWHAH, YWHAZ, YY1, ZC3H15, ZDHHC21, ZFAND1, ZFP36L1
Column: 12931_2021_1675_MOESM2_ESM.xlsx-cluster8AT2-X
Caption: applying the filter of log fold change >|0.4| and FDR = 0.05 (Additional file **2**)  Additional file 2: Table S2. DE genes per cell type, log FC|0.4| and FDR

Genes (40): ALOX5AP, ANKRD28, AP3M2, APBA2, C1QB, CCL2, CCR7, DCN, FABP4, FCER1G, FCN3, FTH1, FTL, GNG11, GPX3, HBB, HECTD1, HSPA1A, HSPA5, IFITM3, JUNB, KLRC1, KRR1, LGALS1, MGP, MT1M, MT1X, MT2A, S100A10, S100A6, SCGB1A1, SCGB3A1, SF1, SLPI, SPARCL1, SRGN, TPT1, UBC, UCP2, WDR74
Column: 12931_2021_1675_MOESM2_ESM.xlsx-cluster9Low_quality_T_cells-X
Caption: applying the filter of log fold change >|0.4| and FDR = 0.05 (Additional file **2**)  Additional file 2: Table S2. DE genes per cell type, log FC|0.4| and FDR

Genes (578): ACP5, AGR2, AGR3, AIF1, AK1, AK7, AK8, AKAP14, AKAP9, AKIRIN2, AKR1B1, ALDH1A1, ALDH1L1, ALDH2, ALDH3A1, ALDH3B1, ALOX15, ALOX5, ALOX5AP, ANKRD37, ANKRD66, ANKUB1, ANXA1, ANXA5, AP2S1, APIP, APOC1, APPL2, ARHGDIB, ARL3, ARMC3, ARPC1B, ARPC2, ARPC3, ARPC4, ARPC5, ATF7IP2, ATP5IF1, ATP6V0B, ATP6V1F, B9D1, BAIAP2L1, BAX, BBOF1, BCAS3, BCL2A1, BEX3, BRI3, BTG2, BUD23, C11orf97, C12orf75, C1QA, C1QB, C1QC, C1orf162, C20orf96, C22orf15, C6orf118, C7orf57, CABCOCO1, CALM1, CALM2, CAPG, CAPS, CAPSL, CARD16, CATIP, CATSPERD, CBY1, CCDC146, CCDC17, CCDC170, CCDC181, CCDC191, CCDC39, CCDC74A, CCDC74B, CCDC78, CCDC80, CCL15, CCL2, CCN2, CD163, CD164L2, CD24, CD37, CD52, CD53, CD59, CD68, CD9, CDC42, CDHR3, CDHR4, CDS1, CES1, CETN2, CFAP126, CFAP144, CFAP157, CFAP210, CFAP263, CFAP276, CFAP298, CFAP300, CFAP36, CFAP45, CFAP52, CFAP53, CFAP57, CFAP77, CFAP90, CFAP95, CHCHD10, CHST9, CIB1, CIBAR2, CIMAP1B, CIMAP3, CIMIP1, CIMIP2B, CIMIP6, CKB, CLDN3, CLDN4, CLDN7, CLU, CLXN, CNTRL, COA6, COQ4, COTL1, CREG1, CSPP1, CSTA, CSTB, CSTPP1, CTSB, CTSC, CTSD, CXCL16, CXCL17, CYCS, CYP4B1, DAB2, DAW1, DCDC2B, DCN, DDX5, DECR1, DEGS2, DENND6B, DHRS9, DMKN, DNAAF11, DNAAF3, DNAAF4, DNAAF6, DNAH5, DNAH9, DNAI1, DNAI2, DNAI4, DNAJB13, DNAL4, DNALI1, DNPH1, DOK2, DPCD, DRC1, DRC10, DRC12, DRC2, DRC3, DRC9, DSTN, DUSP1, DYDC2, DYNC2I2, DYNC2LI1, DYNLL1, DYNLRB2, DYNLT1, DYNLT2B, DYNLT4, DZIP3, ECRG4, EFCAB10, EFEMP1, EFHC1, EIF2S3, EIF3H, EIF3M, EIF4EBP1, ELF3, EMP3, ENKUR, ENO1, EPCAM, EPHX1, EPPIN, ERGIC3, ERICH3, ERICH5, EVI2B, EZR, FABP4, FABP5, FAM174A, FAM216B, FAM229B, FAM81B, FANK1, FBP1, FBXO15, FCER1G, FCGR2A, FCGR3A, FDXR, FHAD1, FKBP1A, FOS, FOXJ1, FTH1, FTL, FUOM, FXYD3, FXYD5, GADD45B, GAPDH, GCA, GCC2, GCHFR, GDF15, GET1, GLIPR2, GLRX, GLUL, GMFG, GNG5, GON7, GPD1, GPSM3, GPX1, GPX3, GRN, GSTA1, GSTA2, GSTO1, GSTP1, GYPC, H3-3B, HBB, HCK, HES1, HEXB, HIGD2A, HLA-DMB, HLA-DPA1, HLA-DQB1, HLA-DRA, HMGN3, HNMT, HOATZ, HPGD, HSP90AA1, HSP90AB1, HSPA8, HSPBP1, HSPH1, ID1, IER2, IFITM3, IFT172, IFT22, IFT25, IFT27, IFT38, IFT43, IFT57, IFT74, IGFBP2, IGFBP5, IGFBP7, IGSF6, IK, IL1B, ISG15, JUN, JUNB, KCNMA1, KCNRG, KIF21A, KIF3A, KIF9, KLF5, KLF6, KLHDC9, KRT18, KRT19, KRT23, KRT8, KRTCAP3, KTN1, LAMTOR1, LAPTM4A, LAPTM5, LCA5, LCN2, LDHA, LDLRAD1, LGALS1, LIAT1, LPL, LRG1, LRP11, LRRC23, LRRC34, LRRC46, LRRC61, LRRC71, LRRIQ1, LRTOMT, LRWD1, LST1, LTA4H, LY6E, LY96, LYAR, MACROH2A1, MAGED2, MAP1A, MAP9, MARCO, MCEMP1, MDH1B, METTL27, MGP, MGST3, MLF1, MNDA, MNS1, MORF4L2, MORN2, MORN5, MRC1, MRNIP, MRPS31, MS4A7, MS4A8, MT-ATP6, MT-CO2, MT-CO3, MT-CYB, MT-ND1, MT-ND2, MT-ND3, MT-ND4, MT-ND5, MT2A, MUC15, MYCBP, MYL12A, NCF2, NDFIP2, NEK11, NLRP1, NME5, NME7, NNMT, NOP10, NPC2, NQO1, NUCB2, NUDC, NUDT14, OAZ1, OCEL1, ODAD2, ODAD4, ODF2L, OFD1, OMG, OSCP1, OST4, OSTF1, P4HA2, P4HTM, PACRG, PCSK1N, PDLIM4, PERP, PFN1, PFN2, PGRMC1, PIERCE1, PIGR, PIH1D2, PIP, PLAAT2, PLAAT4, PLAC8, PLEKHB1, PLIN2, PLPP2, PLSCR1, POMP, PPARG, PPCS, PPIA, PPIL6, PPP1R14C, PPP1R42, PPT1, PRDX5, PRR15, PRRG4, PSCA, PSENEN, PSMA7, PTMS, PYCARD, RAB13, RAB25, RAB8A, RABGGTB, RBKS, RBM3, RGS10, RGS19, RHOA, RIBC1, RIIAD1, RNF181, ROPN1L, RPL10, RPL12, RPL14, RPL22, RPL23, RPL27A, RPL28, RPL35, RPL37, RPL38, RPL39, RPL9, RPLP1, RPLP2, RPS12, RPS16, RPS17, RPS18, RPS19, RPS20, RPS23, RPS24, RPS26, RPS4Y1, RPS5, RRAD, RSPH1, RSPH4A, RSPH9, RUVBL1, RUVBL2, RWDD1, S100A10, S100A4, S100A8, S100A9, SAXO2, SCGB1A1, SCGB2A1, SCGB3A1, SDCBP, SEC11A, SELENBP1, SH3BGRL3, SLC11A1, SLC22A4, SLC25A4, SLC25A6, SLC27A2, SLC44A4, SLC7A7, SLPI, SMCO4, SMIM22, SMIM30, SNTN, SNX10, SOCS3, SOD1, SOX2, SPA17, SPACA9, SPAG16, SPAG6, SPAG8, SPATA4, SPEF1, SPEF2, SPG21, SPI1, SPINT2, SPMIP6, SRI, SSBP4, ST6GALNAC1, STAC, STOML3, STXBP2, SUMO3, TACSTD2, TCTN1, TEKT1, TEKT2, TFF3, TIMP1, TJP3, TM9SF2, TMBIM6, TMC4, TMC5, TMEM107, TMEM14A, TMEM190, TMEM232, TMEM59, TMSB10, TMSB4X, TNFSF12, TPM4, TPPP3, TPT1, TREM1, TRIP13, TSC22D1, TSPAN1, TSPAN19, TSPAN3, TSPAN6, TSPO, TSTD1, TTC29, TUBA1A, TUBA1B, TUBA1C, TUBA4B, TUBB4B, TUSC3, TXNIP, TYMP, TYROBP, UBA52, UBC, UBXN10, UBXN11, UFC1, UGDH, UPP1, UQCRH, VASP, VIM, VMA21, VSIG4, VWA3B, WDR38, WDR54, WFDC2, WFDC6, YBX1, ZFP36, ZMYND10, ZNF688, ZNF706
Column: 12931_2021_1675_MOESM2_ESM.xlsx-cluster10low_Q_cilitated-X
Caption: applying the filter of log fold change >|0.4| and FDR = 0.05 (Additional file **2**)  Additional file 2: Table S2. DE genes per cell type, log FC|0.4| and FDR

Genes (78): AFG1L, AKR1B10, AKR7A2, ANGPTL5, C11orf96, C17orf100, C20orf202, CCDC3, CCL2, CCL5, CD3E, CFAP144, CFAP157, CFAP300, CFAP90, CLEC3B, CLXN, CTSH, DNAH7, DOP1B, DRC3, DYNC2I1, DYNLT4, ECRG4, EPHX2, F10, FGFR2, GADD45B, GJB2, GSTM5, HBA1, HBA2, HBB, HRC, HSPA1A, ICAM1, IER3, KAZALD1, KLHDC9, LTC4S, MAGI3, MANSC1, MAP10, MATN4, MDK, MFAP4, MYRFL, NAALADL1, NDC80, NFKBIA, NIPAL3, NPY5R, NTRK2, OGN, PEX1, PI16, PLD3, PNRC1, POMGNT2, PXDNL, RBAK-RBAKDN, RGS11, RXRG, SCGB3A1, SCUBE2, SIT1, SOD2, SULT1A1, SUOX, TCEANC2, TEX9, TRIP11, TTC5, VANGL1, VSIG8, WNT5A, ZC3H12D, ZNF45
Column: 12931_2021_1675_MOESM2_ESM.xlsx-cluster11Fibroblasts-X
Caption: applying the filter of log fold change >|0.4| and FDR = 0.05 (Additional file **2**)  Additional file 2: Table S2. DE genes per cell type, log FC|0.4| and FDR

Genes (97): ACTG1, ADH1C, ADH7, ALDH1A1, ALDH3A1, ALOX5AP, AQP5, ATF4, BTG2, C1QA, C1QB, C3, CAPS, CCL2, CCL20, CCN2, CCNO, CD52, CD74, CES1, CIMIP1, CLDN5, CSF3, CXCL8, CXCR4, CYP1B1, DCN, DDIT4, DUSP1, DUSP23, FABP4, FCER1G, FMO2, FOS, FTL, FXYD3, GAS6, GSN, H4C3, HBB, HES1, HLA-A, HLA-B, HLA-DRB1, ID2, ID3, IER2, IGFBP3, IRX3, KRT15, KRT19, KRT5, LGALS1, LGALS3BP, LY6D, MDK, MGP, MSMO1, MT1X, MUC5AC, MUC5B, NFIC, NR4A1, NR4A2, NUDT14, PKM, PLEKHA5, PRDX2, PRSS23, RARRES1, RNASE1, ROGDI, RPL23, RPS26, RPS4Y1, RPUSD3, S100A10, S100P, SAA1, SAA2, SCPEP1, SERPINB3, SERPINB4, SERPINF1, SLITRK6, SORD, SORL1, SOX2, TM4SF1, TOB1, TPT1, TYROBP, UBXN4, XBP1, ZBTB16, ZFP36L1, ZFP36L2
Column: 12931_2021_1675_MOESM2_ESM.xlsx-cluster12ClubCells-X
Caption: applying the filter of log fold change >|0.4| and FDR = 0.05 (Additional file **2**)  Additional file 2: Table S2. DE genes per cell type, log FC|0.4| and FDR

Genes (63): ANKRD44, ATP6V0E1, CCHCR1, CD24, CWF19L2, DHRS7B, DNAJC15, DNAJC24, DOCK5, EEF1A1, EPHB4, ERRFI1, EYA4, FOLR1, FTH1, FTL, GDF15, HBA2, HBB, LENG8, LRPAP1, MCOLN3, MMP7, MT-ATP6, MT-ND2, MT-ND3, MT-ND4, MYADM, NFATC4, NKX2-1, NOC2L, NR4A1, ODF2L, OSBPL11, PAXX, PGBD2, PIGBOS1, RABL2A, RARRES2, RASSF4, RPLP1, RSPH1, S100A4, SCGB1A1, SCGB3A1, SELENOM, SNAPC2, SPARC, SRPRA, TACC1, TCEA2, TLCD3A, TNFRSF21, TRIM22, TTLL7, TTYH3, UPK3B, VGLL1, VIPAS39, VPS13A, WASF3, XPC, ZC3H8
Column: 12931_2021_1675_MOESM2_ESM.xlsx-cluster13AT1-X
Caption: applying the filter of log fold change >|0.4| and FDR = 0.05 (Additional file **2**)  Additional file 2: Table S2. DE genes per cell type, log FC|0.4| and FDR

Genes (24): B2M, BATF, CRMP1, DNASE1L3, FOSB, FTL, HBB, HLA-A, HLA-DRB1, HLA-DRB5, HSPA1A, IGFBP7, JUN, MDK, OMA1, RAMP2, RASGEF1B, RPLP1, RPS12, RPS23, RPS26, SCGB3A1, TPT1, ZBTB26
Column: 12931_2021_1675_MOESM2_ESM.xlsx-cluster14lympahticendo-X
Caption: applying the filter of log fold change >|0.4| and FDR = 0.05 (Additional file **2**)  Additional file 2: Table S2. DE genes per cell type, log FC|0.4| and FDR

Genes (29): ARHGEF6, BIRC3, CAPG, CLU, CNRIP1, CPA3, CPM, CSF1, FABP4, FOSB, FTL, HBB, KRT1, LMNA, LTC4S, MT-CO1, MT2A, MYADM, NAMPT, NSG1, PLAUR, PTGS2, RPL36A, RPS10, SCGB1A1, SCGB3A1, SKIL, TPSAB1, TPSB2
Column: 12931_2021_1675_MOESM2_ESM.xlsx-cluster15mastcells-X
Caption: applying the filter of log fold change >|0.4| and FDR = 0.05 (Additional file **2**)  Additional file 2: Table S2. DE genes per cell type, log FC|0.4| and FDR

Genes (102): ABL2, ACTB, ALOX5AP, ANPEP, ANXA6, ARHGDIB, ARL8B, ARRDC4, ASAH1, B3GNT5, C12orf75, C1orf162, CCDC88A, CD163, CD2, CD27, CD3D, CD3E, CD79B, CD81, CEBPB, CFL1, CORO1A, CORO1C, CREG1, CTLA4, CXCL3, CXCL8, CXCR4, DPH3, DPYSL2, EIF4G2, ERAP2, FABP4, FCER1G, FCMR, FTH1, FTL, FYN, GLDN, GLUL, GPX1, GPX4, GRINA, HBA2, HBB, HLA-A, ICA1, ICAM3, IL1B, IL32, ISG20, ITM2A, KCTD12, LCK, LGALS1, LGALS3, LIMD2, LY96, LYZ, MMP19, MT-ND2, MT-ND4, NCOR2, NOP10, OCIAD2, PIK3IP1, PLIN2, PLSCR1, PLXDC2, PRDX2, PYHIN1, RAB31, RAC2, RHEB, RNF130, RPL10A, RPL23A, RPL3, RPL31, RPL6, RPL7A, RPS2, RPS3, RPS4X, RPS7, S100A6, S100A9, SAT1, SCGB3A1, SH2D1A, SLC11A1, SNRNP25, STAC, TAP1, TESC, THBD, TPT1, TRAF3IP3, TUBA4A, UPP1, ZAP70
Column: 12931_2021_1675_MOESM2_ESM.xlsx-cluster16prolif_mac-X
Caption: applying the filter of log fold change >|0.4| and FDR = 0.05 (Additional file **2**)  Additional file 2: Table S2. DE genes per cell type, log FC|0.4| and FDR

Paper: PMC8022543 (part 2 of 3)
